Paper: PMC3138750
Gene lists read by software from the paper's tables and supplementary files (Rummagene). Names were converted to human gene symbols, whatever the organism studied; row order is not kept.

Column: pone.0021691.s001.xls-regulated_Probe-sets-Unnamed_3
Caption: [28], however, body weight and sex affected the expression of only a few probe-sets (**Table S1**)  Significantly regulated probe-sets due sex at various stages.(XLS)  Click here for additional data file
Genes (25): C1orf226, CADPS2, CCL8, CKAP4, DDX3X, DISP1, DNAJC10, EDEM1, EGFLAM, EIF1AX, EIF2S3, GNA12, IREB2, IRF5, ITGA9, OFD1, PANK3, PDCD6IP, PLAUR, RAD50, SLC71A2, TMEM170B, VMAC, ZCCHC3, ZNF146
